Paper: PMC4358077
Source: Rummagene, which extracts columns of genes from supplementary tables. Genes are given as human symbols even where the study used another organism, and not in the table's order.

Column: or-33-04-1571.nxml--Target_genes
Caption: out in RCC. The deregulated miRNAs in RCC are presented in Tables I and **II**  Upregulated microRNAs in renal cell carcinomaPDCD4, TPM1, PTEN, FASL, TIMP3PTENPOXBACH1E2F3DIO1PBRM1
Genes (6): PBRM1, DIO1, BACH1, PRODH, PTEN, E2F3
